Paper: PMC8712938
Source: Rummagene, which extracts columns of genes from supplementary tables. Genes are given as human symbols even where the study used another organism, and not in the table's order.

Column: DataSheet_1.docx-0-ABCB1
Caption: blood are viewed as somatic mutations. The list of 639 genes was shown in **Supplementary Table 1**  Click here for additional data file
Genes (52): BCL6, AKT2, ALK, BBC3, ATRX, ARID5B, ATM, ASXL1, ANKRD11, AURKA, AXIN2, BLM, ARID1B, ATR, ARFRP1, AKT3, BCOR, AMER1, BRCA2, ABL1, AXIN1, BIRC3, AR, ABL2, BCL2L1, BRAF, BCORL1, ASXL2, AXL, AKT1, BCL2L2, BCL2, ARID2, BARD1, APC, BMPR1A, ARID1A, ACVR1B, AURKB, ACE2, ABCB9, BRCA1, ARAF, BAP1, BABAM1, ALOX12B, AGO2, B2M, BCL2L11, BCL10, BCR, ACVR1

Column: DataSheet_1.docx-0-BRD4
Caption: blood are viewed as somatic mutations. The list of 639 genes was shown in **Supplementary Table 1**  Click here for additional data file
Genes (52): CD86, CD80, CIC, CARD11, CD274, CD40, CDK12, VSIR, CBL, CHEK1, CD79A, CD40LG, CDC42, CDKN2B, CDH1, CHEK2, BRIP1, CDKN1B, CD70, CDK4, CD200, CD276, BTG1, CDKN2C, CHD4, CCND3, CARM1, EMSY, CASP8, CEBPA, CBFB, C8orf34, CDK6, CDA, CD79B, BTK, CD74, CENPA, CCND1, CANX, CDKN1A, CBR3, CD22, CD48, CALR, CDC73, CDK8, CCND2, CHD2, CDKN2A, BTG2, CCNE1

Column: DataSheet_1.docx-0-COL5A1
Caption: blood are viewed as somatic mutations. The list of 639 genes was shown in **Supplementary Table 1**  Click here for additional data file
Genes (52): CUL3, CYP2C8, DAXX, DNMT3A, EGFL7, CSF3R, CREBBP, DYNC2H1, EP300, DICER1, CUL4A, EGFR, CYSLTR2, CYLD, DNMT3B, E2F3, CTNNB1, CYP2D6, EIF1AX, CTSB, CRLF2, CYP2C9, DHFR, DOT1L, CTNNA1, DDR2, CXCR4, DPYD, DUSP4, DMD, DCUN1D1, ELF3, DNAJB1, DNMT1, CYP19A1, DROSHA, EED, DDR1, EPAS1, CYP3A4, CSF1R, CTCF, CYP2C19, EIF4E, CYP17A1, EIF4A2, CTSS, DIS3, CTSL, CRKL, CTLA4, CSDE1

Column: DataSheet_1.docx-0-EPCAM
Caption: blood are viewed as somatic mutations. The list of 639 genes was shown in **Supplementary Table 1**  Click here for additional data file
Genes (52): FGF6, FGF12, ERAP1, EPHA5, EZH2, FANCD2, ERCC3, FANCF, ERG, ERF, ETV1, FGF23, FGF3, ERCC5, ERCC1, FAT1, ERBB2, ERCC2, FGF10, EPHA7, CCNQ, TENT5C, ERRFI1, ERAP2, EXO1, FANCA, ESR1, EZH1, EZR, FANCG, ETV4, EPHB4, ABRAXAS1, FANCE, FAS, EPHB1, FANCC, FGFR1, EPHA3, FGFR2, EWSR1, EPHX1, ETV6, FGF4, ETV5, FBXW7, ERBB4, FANCL, FGF14, ERBB3, ERCC4, FGF19

Column: DataSheet_1.docx-0-FGFR3
Caption: blood are viewed as somatic mutations. The list of 639 genes was shown in **Supplementary Table 1**  Click here for additional data file
Genes (52): GATA3, FLT1, H3C7, HDAC1, GREM1, H1-2, FGFR4, H3C13, GATA1, GNA11, FRS2, FH, HGF, GRIN2A, H3C1, H3-3A, GRM3, FOXL2, GNA13, FLCN, H2BC5, FOXA1, ADGRA2, H3C14, GNAS, H3C3, GNAQ, GSK3B, HERC1, GID4, FOXO1, FLT4, GLI1, H3C11, H3C6, H3C2, FUBP1, FYN, GATA4, GPS2, GATA2, H3C8, H3-5, FLT3, GSTP1, H3C10, H3C12, H3-3B, FOXP1, GATA6, H3C4, GABRA6

Column: DataSheet_1.docx-0-HIST3H3
Caption: blood are viewed as somatic mutations. The list of 639 genes was shown in **Supplementary Table 1**  Click here for additional data file
Genes (52): HOXB13, ITGB3, HSD3B1, HLA-A, INPPL1, HRAS, IRF4, INPP4B, KDM5A, KLF4, HMGB1, HMGN1, KMT2A, HNF1A, HLA-C, IDH1, IDH2, IRS2, INPP4A, IKZF1, HLA-DRB1, HSP90AA1, IRF2, IGF1R, INSR, JUN, ITGAV, KAT6A, IGF1, KIT, KLHL6, IDE, KDR, ID3, JAK3, IRS1, INHBA, IL10, IFNGR1, HLA-B, IFI30, KEL, IKBKE, INHA, ICOSLG, KDM6A, JAK1, KDM5C, IGF2, KEAP1, IL7R, JAK2

Column: DataSheet_1.docx-0-KMT2B
Caption: blood are viewed as somatic mutations. The list of 639 genes was shown in **Supplementary Table 1**  Click here for additional data file
Genes (50): MKNK1, MLH1, MAX, KMT2C, MSH2, MDM2, KMT2D, LMO1, MEN1, MAPK1, MET, MAP3K13, MAF, MAP2K1, MAGI2, LNPEP, MALT1, LGMN, LIG1, MAP3K1, MDM4, LATS2, MICB, MLH3, MGA, MSH3, MEF2B, LTK, MDC1, KRAS, MED12, KNSTRN, MERTK, MAP2K4, MAP3K14, MSH6, LGALS9, MCL1, LATS1, MICA, MAPKAP1, LIG3, LYN, MPL, MRE11, MAPK3, MAP2K2, LRP1B, MITF, LZTR1

Column: DataSheet_1.docx-0-MSI2
Caption: blood are viewed as somatic mutations. The list of 639 genes was shown in **Supplementary Table 1**  Click here for additional data file
Genes (52): PAK5, MYOD1, PAK1, PARP2, NFE2L2, PAX5, MTRR, NTRK2, NOTCH1, MTAP, NTRK3, MST1, NQO1, NUTM1, PAK3, MYD88, P2RY8, MUTYH, NUF2, NOTCH4, NCOR1, MYB, NTRK1, NT5C2, NEGR1, NRAS, NCOA3, MYC, NUP93, NFKBIA, PBRM1, NOTCH2, PRKN, NTHL1, NF2, NOTCH3, MYCN, MYCL, NRDC, NBN, NF1, PARP1, NKX3-1, MTOR, MST1R, MTHFR, PALB2, NKX2-1, NSD1, NPEPPS, PARP3, NPM1

Column: DataSheet_1.docx-0-PCNA
Caption: blood are viewed as somatic mutations. The list of 639 genes was shown in **Supplementary Table 1**  Click here for additional data file
Genes (52): PTPRS, PPP2R1A, PNRC1, PIK3R1, PRSS8, PDGFRB, PIK3CD, POLD1, PDK1, PLCG2, PRDM1, PTGS2, PGR, PTPRD, PRDM14, PDCD1LG2, PIM1, PTCH1, PPP6C, PIK3C2B, PPARG, PPM1D, PIK3CA, PTPN11, POLE, POLB, PIK3R2, PTPRO, PRKD1, PDIA3, PDPK1, PLK2, PMAIP1, PREX2, PIK3C3, PMS2, PRKCI, PPP4R2, PRKDC, PPP2R2A, PIK3CG, PIK3R3, PHF6, PMS1, PTP4A1, PDGFRA, PIK3C2G, PIK3CB, PTEN, PRKAR1A, PHOX2B, PDCD1

Column: DataSheet_1.docx-0-PTPRT
Caption: blood are viewed as somatic mutations. The list of 639 genes was shown in **Supplementary Table 1**  Click here for additional data file
Genes (52): SESN2, RIT1, SDHC, RPS6KB2, RANBP2, RICTOR, REL, RPTOR, RRAS2, RAC2, ROS1, RXRA, RRAGC, RAD21, RECQL, RAB35, RUNX1T1, SDHA, RAD51C, RSPO2, SDC4, RRAS, COP1, RYBP, RECQL4, RAD51, SESN3, RRM1, QKI, RBM10, RAD51B, RAF1, RAD50, RET, RARA, RHOA, SDHB, SESN1, RB1, RAD51D, RTEL1, SDHD, RHEB, RUNX1, RPS6KA4, RAC1, SETD2, SDHAF2, RASA1, RNF43, RAD54L, RAD52

Column: DataSheet_1.docx-0-SETD8
Caption: blood are viewed as somatic mutations. The list of 639 genes was shown in **Supplementary Table 1**  Click here for additional data file
Genes (52): SMYD3, SF3B1, STAT4, SUFU, SUZ12, SNCAIP, TAP1, STK40, SRSF2, SPOP, SMAD4, TAP2, SYK, STAT5A, SMAD2, TAF1, SOX10, SMARCD1, SRC, SPTA1, SMARCB1, SMO, SH2D1A, SMARCA4, SPRED1, SHQ1, SLCO1B1, SMAD3, SLIT2, STAT3, SOX9, SHOC2, WHR1, SPEN, SH2B3, SOS1, STAG2, ELOC, SOCS1, SLX4, STAT5B, SOD2, TCF7L2, STK11, TCF3, TBX3, SLC34A2, TAPBP, SGK1, SOX2, TAPBPL, SOX17

Column: DataSheet_1.docx-0-TEK
Caption: blood are viewed as somatic mutations. The list of 639 genes was shown in **Supplementary Table 1**  Click here for additional data file
Genes (52): TSHR, TET1, TIPARP, VHL, XRCC5, UGT1A9, TNFSF18, TOP1, TNFSF14, VTCN1, WT1, TNFRSF9, WWTR1, TGFBR1, YAP1, UGT1A1, TRAF7, YES1, TGFBR2, TMEM127, TRAF2, U2AF1, XPC, NSD2, TPMT, XRCC1, NSD3, TP53BP1, TNFSF9, TYRO3, TET2, ZBTB2, TSC1, TP63, TSC2, TP53, XIAP, TNFSF4, UPF1, TPP2, CCN6, XRCC2, TYMS, XPO1, TMPRSS2, TP73, TOP2A, TNF, TNFAIP3, TNFRSF14, VEGFA, TERT

Column: fonc-11-726547.nxml--Gene
Caption: was applied to evaluate whether molecular changes can guide treatment ( Figure 4A and **Table 1**)  Mutated genes and actionable targeted therapiesALKBRAFEGFRKRASNTRK1/2/3RETROS1ERBB2ARAFARID1ACDKN2AFGFR1/2/3NF1PTEN
Genes (12): KRAS, RET, ARID1A, EGFR, ARAF, BRAF, ROS1, ALK, ERBB2, CDKN2A, NF1, PTEN
